Paper: PMC9002015
Source: Rummagene, which extracts columns of genes from supplementary tables. Genes are given as human symbols even where the study used another organism, and not in the table's order.

Column: Data_Sheet_4.XLSX-venn_result12918-elements
Caption: active ingredients of CCHM and the detailed information of 43 proteins was shown in **Supplementary Material 4**  Click here for additional data file
Genes (453): ABAT, ABCB1, ABCC1, ABCC2, ABL1, ACADVL, ACE, ACHE, ADCY3, ADH1B, ADH1C, ADM, ADORA2A, ADRA1A, ADRA1B, ADRA1D, ADRA2A, ADRA2B, ADRA2C, ADRB1, ADRB2, ADRB3, AGT, AGXT, AKT1, AKT2, AKT3, ALDH2, ALDH3A1, ALPP, ANKK1, ANKRD31, ANXA5, APOA5, APOE, APP, AR, ARC, ARPP21, ARRB2, ASPNAT, ATP5F1B, BACE1, BAX, BCL2, BDNF, BECN1, BMAL1, BMP2, BMPR2, CA2, CA8, CACNA1S, CALB1, CAMK2G, CARTPT, CASP3, CASP8, CASP9, CAT, CCDC146, CCK, CCKBR, CCL3, CCNA2, CCND1, CCNT1, CCR5, CCSER1, CD209, CDC25A, CDH13, CDK2, CDK4, CDK5, CDK5R1, CES1, CGB5, CHAT, CHEK1, CHRM1, CHRM2, CHRM3, CHRM4, CHRM5, CHRNA2, CHRNA4, CHRNA7, CHRNB2, CLDN3, CLDN5, CLRN3, CNR1, CNR2, CNTF, CNTLN, CNTNAP4, COL2A1, COL3A1, COL5A1, COL7A1, COMT, CPT2, CREB1, CRH, CRHR1, CSMD2, CSNK1E, CTNNA2, CTNNB1, CTRB1, CXCL8, CXCR4, CYBB, CYFIP2, CYP1A2, CYP2A6, CYP2B6, CYP2D6, CYP2E1, CYP3A4, DAG1, DAO, DAOA, DBH, DDIT3, DISC1, DLD, DPP4, DPYSL2, DRD1, DRD2, DRD3, DRD4, DRD5, DRP2, DTNBP1, EGF, EGR1, EIF6, ERBB3, ERBB4, ERCC6, ESR1, ESR2, F10, F2, F7, FAAH, FARP1, FBN1, FBXL17, FEZ1, FGF2, FHIT, FKBP5, FMO1, FMO3, FOS, FOSB, FOSL2, FTH1, FZD3, GABBR1, GABBR2, GABRA1, GABRA2, GABRA3, GABRA5, GABRA6, GABRB2, GABRG2, GAD1, GAD2, GAL, GAPDH, GCDH, GCG, GCLM, GDNF, GFAP, GHRL, GJA1, GNAI2, GNRH1, GNRHR, GPRC6A, GPRIN2, GPT, GPX1, GRIA2, GRIA3, GRIN1, GRIN2A, GRIN2B, GRIN2C, GRIN2D, GRIN3A, GRIN3B, GRINA, GRK3, GRM1, GRM2, GRM3, GRM5, GRP, GSK3B, GSTA1, GSTM1, GSTO1, GSTP1, GSTT1, GSTT2, GUSB, HCRT, HCRTR2, HDC, HFE, HMBS, HMOX1, HP, HPRT1, HRH3, HSD3B1, HSD3B2, HSPA4, HSPA5, HTR1A, HTR1B, HTR2A, HTR2C, HTR3A, HTR6, IAPP, ICAM1, IGF1, IGSF11, IL1A, IL1B, IL6, IRF5, ITIH4, ITPR1, JAM2, JUN, JUNB, KAT2B, KAT5, KCNH2, KCNH4, KCNJ6, KCNMA1, KCTD8, KDR, KLHL1, KRIT1, LEF1, LPL, LRRC37A, LTA4H, LYZ, MAOA, MAOB, MAP1LC3A, MAP2, MAP2K4, MAP4, MAPK1, MAPK10, MAPK14, MAPK3, MAPK8, MAPT, MB, MC4R, MET, MGAT1, MMP1, MMP13, MMP2, MMP8, MMP9, MST1R, MT-ND6, MTHFR, MTOR, MYLK3, NAT8, NCOA1, NCOA2, NDUFA10, NDUFS4, NEDD4L, NELL1, NFKB1, NFKBIA, NGF, NLRP1, NLRP3, NOS1, NOS2, NOS3, NOX1, NOX4, NPY, NPY1R, NQO1, NQO2, NR1I2, NR3C1, NR3C2, NR4A1, NRG1, NTS, NUDT6, NUPR1, OCLN, OPRD1, OPRK1, OPRL1, OPRM1, OXT, PAWR, PAX7, PCLO, PDE10A, PDE3A, PDE4A, PDYN, PEA15, PENK, PGK1, PGR, PI4KA, PICK1, PIK3C2A, PIK3CA, PIK3CG, PIK3R1, PIM1, PITX3, PKIA, PLAT, PLAU, PLBD1, PLP1, PLXNA2, PMM2, PNOC, POMC, PON1, PORCN, PPARD, PPARG, PPIG, PPP2CA, PPP3CC, PRKACA, PRKCA, PRKCE, PRKN, PRL, PRODH, PROKR2, PSMA1, PTGS1, PTGS2, PTPN1, PTPRE, PTPRN2, PVALB, PYY, RARA, RELA, RELN, RGS4, RHOD, RPS27A, RPTN, RRM2B, RXRB, RYR1, SCN1A, SCN5A, SEMA3B, SGCE, SGCZ, SGMS1, SHISA5, SIGMAR1, SIRT1, SLC12A3, SLC17A7, SLC18A1, SLC18A2, SLC18A3, SLC1A2, SLC22A3, SLC29A4, SLC2A1, SLC67A2, SLC6A2, SLC6A3, SLC6A4, SLC6A9, SLITRK1, SMARCA2, SNCA, SNX27, SOD1, SOD2, SQSTM1, SRC, SRD5A1, SST, STAT3, STX1A, SYT4, TAAR1, TAC1, TACR1, TAT, TBP, TDP1, TENM1, TENM3, TFRC, TGFB1, TH, THADA, TJP1, TJP2, TLR9, TMEM106B, TNF, TNFRSF1A, TOP2A, TP53, TPH1, TPH2, TRAPPC9, TRH, TSNAXIP1, UCN2, UCP2, UGT2B17, VCAM1, VCP, VEGFA, WWOX, XBP1, YWHAH, ZMYND11

Column: Data_Sheet_2.XLSX-Corydalis_yanhusuo-Unnamed_3
Caption: protein targets were retrieved from the TCMSP database. The detailed information was shown in **Supplementary Material 2**  Click here for additional data file
Genes (31): ACHE, ADH1C, ADRA1A, ADRA1B, ADRA1D, ADRA2A, ADRA2B, ADRA2C, ADRB1, ADRB2, BMPR2, CACNA1S, CHRNA7, DRD1, DRD2, DRD3, ESR1, F2, GABBR1, GABRA1, GRIN2D, GRM1, HTR2C, HTR3A, MAOA, MAOB, MAPK14, NOS2, PPARG, SCN5A, SLC6A3

Column: Data_Sheet_2.XLSX-Poria_cocos-Unnamed_3
Caption: protein targets were retrieved from the TCMSP database. The detailed information was shown in **Supplementary Material 2**  Click here for additional data file
Genes (7): ADH1B, ADH1C, ADRA1B, GABRA1, GABRA2, GABRA6, SCN5A

Column: Data_Sheet_2.XLSX-Licorice-Unnamed_3
Caption: protein targets were retrieved from the TCMSP database. The detailed information was shown in **Supplementary Material 2**  Click here for additional data file
Genes (24): ACHE, ADRA1A, ADRA1B, ADRA1D, ADRB1, ADRB2, CHRNA7, DRD1, ESR1, F2, GABRA1, GSK3B, HTR3A, JUN, KCNMA1, MAOB, MAPK10, MAPK14, NOS2, PIK3CG, PPARG, SCN5A, SIRT1, SLC6A3

Column: Data_Sheet_2.XLSX-Codonopsis_pilosula-Unnamed_3
Caption: protein targets were retrieved from the TCMSP database. The detailed information was shown in **Supplementary Material 2**  Click here for additional data file
Genes (23): ACHE, ADH1C, ADRA1A, ADRA1B, ADRA1D, ADRA2A, ADRB1, ADRB2, APP, CHRNA7, DRD1, ESR1, F2, GABRA1, GSK3B, MAOA, MAOB, MAPK14, NOS2, PIK3CG, PPARG, SCN5A, SLC6A3

Column: Data_Sheet_2.XLSX-Atractylodes_macrocephala_Koidz-Unnamed_3
Caption: protein targets were retrieved from the TCMSP database. The detailed information was shown in **Supplementary Material 2**  Click here for additional data file
Genes (7): ACHE, ADRA1A, ADRB2, CHRNA7, F2, GABRA1, SCN5A

Column: Data_Sheet_2.XLSX-Angelica_sinensis-Unnamed_3
Caption: protein targets were retrieved from the TCMSP database. The detailed information was shown in **Supplementary Material 2**  Click here for additional data file
Genes (18): ADH1C, ADRA1A, ADRA1B, ADRA2A, ADRB1, ADRB2, BAX, CHRNA2, CHRNA7, DRD1, GABRA1, GABRA2, JUN, MAOA, MAOB, PIK3CG, SCN5A, SLC6A3

Column: Data_Sheet_2.XLSX-Astragalus_membranaceus-ADRA2C
Caption: protein targets were retrieved from the TCMSP database. The detailed information was shown in **Supplementary Material 2**  Click here for additional data file
Genes (18): ACHE, ADRA1A, ADRA1B, ADRA1D, ADRA2C, ADRB1, ADRB2, CHRNA7, DRD1, ESR1, F2, GABRA1, HTR3A, MAPK14, NOS2, PPARG, SCN5A, SLC6A3

Column: Data_Sheet_2.XLSX-American_ginseng-Unnamed_3
Caption: protein targets were retrieved from the TCMSP database. The detailed information was shown in **Supplementary Material 2**  Click here for additional data file
Genes (13): ADRA1A, ADRA1B, ADRB2, BAX, CHRNA2, CHRNA7, DRD1, GABRA1, GABRA2, JUN, MAOA, PIK3CG, SCN5A

Column: Data_Sheet_3.XLSX-OMIM-Approved_Symbol
Caption: overlaps, 392 targets were obtained for further analyses. The detailed information was shown in **Supplementary Material 3**  Click here for additional data file
Genes (59): ADH1B, ADH1C, AGXT, ANKK1, APOA5, ASPNAT, BDNF, BMP2, CACNA1S, CHRNA4, COL2A1, COL3A1, COL5A1, COMT, CRHR1, CYFIP2, CYP2A6, DISC1, DRD1, DRD2, DRD4, FAAH, FBN1, FOSB, GABBR2, GABRA2, GAD1, GCDH, GDNF, GRIN2B, GSTP1, HDC, HFE, HMBS, HTR1B, HTR2A, HTR2C, NOX1, OPRD1, OPRM1, PLP1, PMM2, PORCN, PPP2CA, PVALB, RRM2B, SCN5A, SGCE, SLC12A3, SLC6A3, SLC6A4, SLITRK1, SMARCA2, SNX27, TACR1, TFRC, TPH2, UGT2B17, ZMYND11

Column: Data_Sheet_3.XLSX-genecards-Gene_Symbol
Caption: overlaps, 392 targets were obtained for further analyses. The detailed information was shown in **Supplementary Material 3**  Click here for additional data file
Genes (348): ABAT, ABCB1, ABCC1, ABCC2, ABL1, ACADVL, ACE, ACHE, ADCY3, ADORA2A, ADRA1A, ADRA1B, ADRA1D, ADRA2A, ADRA2B, ADRA2C, ADRB1, ADRB2, ADRB3, AGT, AKT1, AKT2, AKT3, ALDH2, ALPP, ANKK1, ANKRD31, ANXA5, APOE, APP, ARC, ARPP21, ARRB2, ASPNAT, BAX, BCL2, BDNF, BECN1, BMAL1, BMPR2, CA8, CALB1, CAMK2G, CARTPT, CASP3, CASP8, CASP9, CAT, CCDC146, CCK, CCKBR, CCL3, CCNT1, CCR5, CCSER1, CD209, CDC25A, CDH13, CDK5, CDK5R1, CES1, CGB5, CHAT, CHRNA2, CHRNA4, CHRNA7, CHRNB2, CLDN3, CLDN5, CLRN3, CNR1, CNR2, CNTF, CNTLN, CNTNAP4, COL7A1, COMT, CPT2, CREB1, CSMD2, CSNK1E, CTNNA2, CTNNB1, CXCL8, CXCR4, CYBB, CYP1A2, CYP2A6, CYP2B6, CYP2D6, CYP2E1, CYP3A4, DAG1, DAO, DAOA, DBH, DDIT3, DISC1, DLD, DPYSL2, DRD1, DRD2, DRD3, DRD4, DRP2, DTNBP1, EGF, EGR1, ERBB3, ERBB4, ERCC6, ESR1, F2, FAAH, FARP1, FBXL17, FEZ1, FGF2, FHIT, FKBP5, FMO1, FMO3, FOS, FTH1, FZD3, GABBR1, GABRA1, GABRA2, GABRA6, GABRB2, GABRG2, GAD1, GAD2, GAL, GAPDH, GCG, GCLM, GDNF, GFAP, GHRL, GNAI2, GPRC6A, GPT, GPX1, GRIA2, GRIA3, GRIN1, GRIN2A, GRIN2B, GRIN2C, GRIN2D, GRIN3A, GRIN3B, GRINA, GRK3, GRM1, GRM2, GRM3, GRM5, GRP, GSK3B, GSTA1, GSTM1, GSTO1, GSTP1, GSTT1, GSTT2, GUSB, HCRT, HCRTR2, HMOX1, HP, HPRT1, HRH3, HSPA4, HSPA5, HTR1A, HTR2A, HTR2C, HTR3A, HTR6, IAPP, ICAM1, IGF1, IGSF11, IL1A, IL1B, IL6, IRF5, ITIH4, ITPR1, JAM2, JUN, JUNB, KAT2B, KAT5, KCNH2, KCNJ6, KCNMA1, KCTD8, KLHL1, LEF1, LRRC37A, MAOA, MAOB, MAP1LC3A, MAP2, MAP2K4, MAP4, MAPK10, MAPK14, MAPK3, MAPK8, MAPT, MB, MC4R, MGAT1, MMP1, MMP2, MMP9, MST1R, MTHFR, MTOR, MYLK3, NAT8, NDUFA10, NDUFS4, NEDD4L, NELL1, NFKB1, NFKBIA, NGF, NLRP1, NLRP3, NOS1, NOS2, NOX4, NPY, NPY1R, NQO1, NQO2, NR4A1, NRG1, NTS, NUDT6, NUPR1, OCLN, OPRD1, OPRK1, OPRL1, OPRM1, OXT, PAWR, PAX7, PCLO, PDE4A, PDYN, PEA15, PENK, PGK1, PI4KA, PICK1, PIK3C2A, PIK3CA, PIK3CG, PIK3R1, PITX3, PLAT, PLAU, PLBD1, PLXNA2, PNOC, POMC, PPARG, PPIG, PPP3CC, PRKCE, PRKN, PRL, PRODH, PROKR2, PSMA1, PTPRE, PTPRN2, PVALB, PYY, RELN, RGS4, RHOD, RPS27A, RPTN, RYR1, SCN1A, SEMA3B, SGCZ, SGMS1, SHISA5, SIGMAR1, SIRT1, SLC17A7, SLC18A1, SLC18A2, SLC18A3, SLC1A2, SLC22A3, SLC29A4, SLC2A1, SLC67A2, SLC6A2, SLC6A3, SLC6A4, SLC6A9, SNCA, SNX27, SOD1, SOD2, SQSTM1, SRC, SRD5A1, SST, STX1A, SYT4, TAAR1, TAC1, TAT, TBP, TENM1, TENM3, TH, THADA, TJP1, TJP2, TLR9, TMEM106B, TNF, TNFRSF1A, TP53, TPH1, TRAPPC9, TRH, TSNAXIP1, UCN2, UCP2, VCAM1, VEGFA, WWOX, XBP1, YWHAH

Column: Data_Sheet_3.XLSX-drugbank-Unnamed_0
Caption: overlaps, 392 targets were obtained for further analyses. The detailed information was shown in **Supplementary Material 3**  Click here for additional data file
Genes (8): NET1, SLC18A1, SLC18A2, SLC6A3, SLC6A4, TAAR1, TADA2A, TADA2B

Column: Data_Sheet_3.XLSX-drugbank-Symbol
Caption: overlaps, 392 targets were obtained for further analyses. The detailed information was shown in **Supplementary Material 3**  Click here for additional data file
Genes (11): ADRA2A, ADRA2B, ADRA2C, MAOA, MAOB, SLC18A1, SLC18A2, SLC6A2, SLC6A3, SLC6A4, TAAR1

Column: Data_Sheet_3.XLSX-Total-Approved_Symbol
Caption: overlaps, 392 targets were obtained for further analyses. The detailed information was shown in **Supplementary Material 3**  Click here for additional data file
Genes (383): ABAT, ABCB1, ABCC1, ABCC2, ABL1, ACADVL, ACE, ACHE, ADCY3, ADH1B, ADH1C, ADORA2A, ADRA1A, ADRA1B, ADRA1D, ADRA2A, ADRA2B, ADRA2C, ADRB1, ADRB2, ADRB3, AGT, AGXT, AKT1, AKT2, AKT3, ALDH2, ALPP, ANKK1, ANKRD31, ANXA5, APOA5, APOE, APP, ARC, ARPP21, ARRB2, ASPNAT, BAX, BCL2, BDNF, BECN1, BMAL1, BMP2, BMPR2, CA8, CACNA1S, CALB1, CAMK2G, CARTPT, CASP3, CASP8, CASP9, CAT, CCDC146, CCK, CCKBR, CCL3, CCNT1, CCR5, CCSER1, CD209, CDC25A, CDH13, CDK5, CDK5R1, CES1, CGB5, CHAT, CHRNA2, CHRNA4, CHRNA7, CHRNB2, CLDN3, CLDN5, CLRN3, CNR1, CNR2, CNTF, CNTLN, CNTNAP4, COL2A1, COL3A1, COL5A1, COL7A1, COMT, CPT2, CREB1, CRHR1, CSMD2, CSNK1E, CTNNA2, CTNNB1, CXCL8, CXCR4, CYBB, CYFIP2, CYP1A2, CYP2A6, CYP2B6, CYP2D6, CYP2E1, CYP3A4, DAG1, DAO, DAOA, DBH, DDIT3, DISC1, DLD, DPYSL2, DRD1, DRD2, DRD3, DRD4, DRP2, DTNBP1, EGF, EGR1, ERBB3, ERBB4, ERCC6, ESR1, F2, FAAH, FARP1, FBN1, FBXL17, FEZ1, FGF2, FHIT, FKBP5, FMO1, FMO3, FOS, FOSB, FTH1, FZD3, GABBR1, GABBR2, GABRA1, GABRA2, GABRA6, GABRB2, GABRG2, GAD1, GAD2, GAL, GAPDH, GCDH, GCG, GCLM, GDNF, GFAP, GHRL, GNAI2, GPRC6A, GPT, GPX1, GRIA2, GRIA3, GRIN1, GRIN2A, GRIN2B, GRIN2C, GRIN2D, GRIN3A, GRIN3B, GRINA, GRK3, GRM1, GRM2, GRM3, GRM5, GRP, GSK3B, GSTA1, GSTM1, GSTO1, GSTP1, GSTT1, GSTT2, GUSB, HCRT, HCRTR2, HDC, HFE, HMBS, HMOX1, HP, HPRT1, HRH3, HSPA4, HSPA5, HTR1A, HTR1B, HTR2A, HTR2C, HTR3A, HTR6, IAPP, ICAM1, IGF1, IGSF11, IL1A, IL1B, IL6, IRF5, ITIH4, ITPR1, JAM2, JUN, JUNB, KAT2B, KAT5, KCNH2, KCNJ6, KCNMA1, KCTD8, KLHL1, LEF1, LRRC37A, MAOA, MAOB, MAP1LC3A, MAP2, MAP2K4, MAP4, MAPK10, MAPK14, MAPK3, MAPK8, MAPT, MB, MC4R, MGAT1, MMP1, MMP2, MMP9, MST1R, MTHFR, MTOR, MYLK3, NAT8, NDUFA10, NDUFS4, NEDD4L, NELL1, NFKB1, NFKBIA, NGF, NLRP1, NLRP3, NOS1, NOS2, NOX1, NOX4, NPY, NPY1R, NQO1, NQO2, NR4A1, NRG1, NTS, NUDT6, NUPR1, OCLN, OPRD1, OPRK1, OPRL1, OPRM1, OXT, PAWR, PAX7, PCLO, PDE4A, PDYN, PEA15, PENK, PGK1, PI4KA, PICK1, PIK3C2A, PIK3CA, PIK3CG, PIK3R1, PITX3, PLAT, PLAU, PLBD1, PLP1, PLXNA2, PMM2, PNOC, POMC, PORCN, PPARG, PPIG, PPP2CA, PPP3CC, PRKCE, PRKN, PRL, PRODH, PROKR2, PSMA1, PTPRE, PTPRN2, PVALB, PYY, RELN, RGS4, RHOD, RPS27A, RPTN, RRM2B, RYR1, SCN1A, SCN5A, SEMA3B, SGCE, SGCZ, SGMS1, SHISA5, SIGMAR1, SIRT1, SLC12A3, SLC17A7, SLC18A1, SLC18A2, SLC18A3, SLC1A2, SLC22A3, SLC29A4, SLC2A1, SLC67A2, SLC6A2, SLC6A3, SLC6A4, SLC6A9, SLITRK1, SMARCA2, SNCA, SNX27, SOD1, SOD2, SQSTM1, SRC, SRD5A1, SST, STX1A, SYT4, TAAR1, TAC1, TACR1, TAT, TBP, TENM1, TENM3, TFRC, TH, THADA, TJP1, TJP2, TLR9, TMEM106B, TNF, TNFRSF1A, TP53, TPH1, TPH2, TRAPPC9, TRH, TSNAXIP1, UCN2, UCP2, UGT2B17, VCAM1, VEGFA, WWOX, XBP1, YWHAH, ZMYND11

Column: fnmol-15-874080.nxml--Gene_symbol
Caption: The hub gene symbols, full names, and functions were shown in **Table 3**  Detail information of ten hub genes of candidate Chinese herbal medicine (CCHM) on methamphetamine (METH) addictionHTR3AMAOAMAOBACHEDRD2ADRA2ASLC6A3DRD3ADRA2CADRA1B
Genes (10): ACHE, ADRA1B, ADRA2A, ADRA2C, DRD2, DRD3, HTR3A, MAOA, MAOB, SLC6A3
